Paper: PMC12643924 (part 1 of 2)
Gene lists read by software from the paper's tables and supplementary files (Rummagene). Names were converted to human gene symbols, whatever the organism studied; row order is not kept.

Column: 41590_2025_2323_MOESM4_ESM.xlsx-sTable_3_RNAseq_panel-Supplementary_Table_3_Rhapsody_single-cell_targeted_RNAseq_additional_customized_gene_panel
Genes (412): ADA, ADGRE1, ADGRG3, AIM2, ALAS2, ANXA5, AOC3, APOBEC3G, APOE, AQP9, ARG1, ARL4C, ATF6B, AURKB, AZU1, B3GAT1, BACH2, BAX, BCL11B, BCL2, BCL2A1, BCL6, BDNF, BIN2, BIRC3, BLK, BLNK, BPI, BTG1, BTLA, C1QA, C1QB, CASP3, CASP5, CBLB, CCL1, CCL13, CCL17, CCL19, CCL2, CCL20, CCL22, CCL3, CCL4, CCL5, CCNB1, CCND2, CCR1, CCR10, CCR2, CCR3, CCR4, CCR5, CCR7, CCR8, CCR9, CD14, CD160, CD163, CD1A, CD1B, CD1C, CD2, CD200, CD209, CD22, CD24, CD244, CD247, CD27, CD274, CD28, CD300A, CD33, CD34, CD36, CD37, CD38, CD3D, CD3E, CD3G, CD4, CD40, CD40LG, CD44, CD48, CD5, CD52, CD6, CD63, CD69, CD7, CD70, CD72, CD74, CD79A, CD79B, CD80, CD86, CD8A, CD8B, CD9, CEACAM8, CHI3L1, CHI3L2, CLC, CLEC10A, CLEC2D, CLEC4D, CLEC4E, CMKLR1, CMTM2, CNOT2, CNTNAP3, CPA3, CR2, CSF2, CSF3, CST7, CTLA4, CTSD, CTSG, CTSW, CX3CR1, CXCL1, CXCL10, CXCL11, CXCL12, CXCL13, CXCL16, CXCL2, CXCL3, CXCL5, CXCL8, CXCL9, CXCR1, CXCR2, CXCR3, CXCR4, CXCR5, CXCR6, DEFA3, DEFA4, DOCK8, DPP4, DUSP1, DUSP2, DUSP4, EBF1, EGR1, EGR3, ELANE, ENTPD1, EOMES, EPX, F13A1, F5, FAS, FASLG, FBXO22, FCER1A, FCER1G, FCER2, FCGR3A, FCN1, FLT3, FN1, FOSB, FOSL1, FOXO1, FOXO3, FOXP1, FOXP3, FTH1, FUT4, FYB1, FYN, GAB2, GAPDH, GATA3, GIMAP2, GIMAP5, GNAI2, GNLY, GPR15, GZMA, GZMB, GZMH, GZMK, HAVCR2, HLA-A, HLA-DMA, HLA-DPA1, HLA-DQB1, HLA-DRA, HLA-DRB3, HMGB2, HMMR, HPGDS, ICAM1, ICOS, IER3, IER5, IFITM2, IFITM3, IFNA1, IFNG, IFNGR1, IGBP1, IKZF1, IKZF2, IL12A, IL12B, IL12RB1, IL12RB2, IL13, IL15, IL15RA, IL17A, IL17F, IL18, IL18R1, IL18RAP, IL1B, IL1R2, IL1RN, IL2, IL21, IL22, IL23R, IL25, IL26, IL2RA, IL2RB, IL3, IL31, IL32, IL33, IL33R, IL3RA, IL4, IL4R, IL5, IL6, IL6R, IL7R, IL9, IL9R, IRF4, IRF8, ITGA4, ITGAE, ITGAM, ITGAX, ITGB2, ITGB7, ITK, JCHAIN, JUN, JUNB, KCNE3, KDELR1, KIR2DL1, KIT, KLRB1, KLRC1, KLRC3, KLRC4, KLRF1, KLRG1, KLRK1, LAG3, LAIR2, LAMP1, LAMP3, LAP3, LAT, LAT2, LCK, LEF1, LGALS1, LGALS3, LGALS9, LIF, LILRB4, LIPA, LRRC32, LTA, LTB, LY86, LYN, MCM2, MCM4, MGST1, MITF, MKI67, MME, MMP12, MMP9, MS4A1, MYC, MYO18A, MZB1, NAMPT, NCAM1, NCOR2, NCR3, NIBAN3, NINJ2, NKG7, NRP1, NT5E, OAS1, PASK, PAX5, PCLAF, PCNA, PDCD1, PDIA4, PDIA6, PECAM1, PI3, PIK3AP1, PIK3IP1, PMCH, POU2AF1, PRDM1, PRF1, PSEN1, PTGDR2, PTPRC, PTTG2, PYCR1, QPCT, RGS1, RIPOR2, RNASE2, RNASE6, RORA, RORC, RPN2, RUNX3, S100A10, S100A12, S100A9, SELL, SELPLG, SEMA7A, SERPINE1, SLAMF1, SLC25A37, SLC7A7, SNCA, SPOCK2, SPP1, STAT1, STAT3, STAT4, STAT5A, STAT6, TBX21, TCF4, TCF7, TCL1A, TGFB1, TGFB3, TGFBI, THBD, THBS1, TIGIT, TK1, TLR2, TLR7, TLR8, TLR9, TMEM97, TNF, TNFRSF13C, TNFRSF17, TNFRSF1B, TNFRSF25, TNFRSF4, TNFRSF8, TNFRSF9, TNFSF10, TNFSF13, TNFSF13B, TNFSF14, TNFSF8, TOP2A, TPSAB1, TRAT1, TREM1, TRIB2, TSPAN32, TXK, TYMS, UBE2C, VEGFA, VMO1, VNN2, VPREB3, VPS28, VSIG4, VSIR, XBP1, XCL1, YBX3, ZAP70, ZBED2, ZBTB16, ZNF683

Column: 41590_2025_2323_MOESM4_ESM.xlsx-sTable_5_Cluster_Feature_genes-Supplementary_Table_5_Feature_genes_for_each_subcluster_of_Pr_CD4_T_cells
Genes (205): AIM2, ANXA5, APOBEC3G, ARL4C, BACH2, BCL11B, BCL2, BCL2A1, BCL6, BIN2, BIRC3, BTG1, BTLA, CASP3, CASP5, CBLB, CCL20, CCL22, CCL3, CCL4, CCL5, CCNB1, CCND2, CCR2, CCR4, CCR5, CCR7, CCR8, CD200, CD27, CD274, CD28, CD300A, CD37, CD38, CD4, CD40LG, CD5, CD52, CD6, CD7, CD70, CD72, CD74, CD79A, CD79B, CD80, CD8A, CHI3L2, CLEC2D, CSF2, CST7, CTLA4, CTSD, CTSW, CX3CR1, CXCL10, CXCL5, CXCL9, CXCR3, CXCR4, CXCR5, CXCR6, DOCK8, DPP4, DUSP1, DUSP2, DUSP4, EBF1, EGR1, EGR3, ENTPD1, F5, FAS, FASLG, FBXO22, FOSL1, FOXO1, FOXP1, FOXP3, FYB1, FYN, GAB2, GATA3, GIMAP2, GIMAP5, GNLY, GZMA, GZMB, GZMH, GZMK, HAVCR2, HMGB2, ICAM1, ICOS, IER3, IFITM2, IFITM3, IFNG, IKZF1, IKZF2, IL12RB1, IL12RB2, IL13, IL15, IL15RA, IL18RAP, IL1R2, IL1RN, IL2, IL21, IL22, IL26, IL2RA, IL2RB, IL3, IL32, IL33R, IL4, IL4R, IL5, IL7R, IL9, IL9R, IRF4, IRF8, ITGA4, ITGAE, ITGB2, ITGB7, JUN, KLRB1, KLRG1, LAG3, LAIR2, LAMP3, LAT2, LEF1, LGALS1, LGALS3, LGALS9, LIF, LRRC32, LTA, LTB, MCM2, MCM4, MYC, MYO18A, NAMPT, NCR3, NINJ2, NKG7, NT5E, PASK, PCNA, PDCD1, PDIA6, PIK3AP1, PIK3IP1, POU2AF1, PRF1, PTGDR2, PTPRC, PTTG2, PYCR1, QPCT, RGS1, RIPOR2, RORC, S100A10, SELL, SELPLG, SLAMF1, SLC25A37, SPOCK2, STAT1, STAT3, STAT4, STAT5A, STAT6, TBX21, TCF7, THBS1, TIGIT, TMEM97, TNF, TNFRSF1B, TNFRSF25, TNFRSF4, TNFRSF8, TNFRSF9, TNFSF10, TNFSF13B, TNFSF14, TNFSF8, TRAT1, TXK, TYMS, VEGFA, VPS28, VSIR, YBX3, ZBED2, ZBTB16

Column: 41590_2025_2323_MOESM6_ESM.xlsx-Fig2D-Unnamed_1
Genes (279): ADA, ADGRE1, AIM2, ANXA5, APOBEC3G, APOE, ARL4C, ATF6B, AURKB, B3GAT1, BACH2, BAX, BCL11B, BCL2, BCL2A1, BCL6, BIN2, BIRC3, BTG1, BTLA, CASP3, CASP5, CCL2, CCL20, CCL22, CCL3, CCL5, CCNB1, CCND2, CCR1, CCR10, CCR2, CCR4, CCR5, CCR7, CCR8, CD200, CD22, CD24, CD247, CD27, CD274, CD28, CD300A, CD33, CD37, CD3D, CD3E, CD3G, CD4, CD40, CD40LG, CD44, CD48, CD5, CD52, CD6, CD63, CD69, CD7, CD70, CD74, CD79A, CD79B, CD80, CD86, CD8A, CD9, CLC, CLEC2D, CNOT2, CSF2, CST7, CTLA4, CTSD, CTSW, CX3CR1, CXCL10, CXCL16, CXCL2, CXCL5, CXCR3, CXCR4, CXCR6, DOCK8, DPP4, DUSP1, DUSP2, DUSP4, EGR1, EGR3, ENTPD1, F5, FAS, FASLG, FCER1G, FCGR3A, FOSB, FOSL1, FOXO1, FOXO3, FOXP1, FOXP3, FTH1, FUT4, FYB1, FYN, GAB2, GAPDH, GATA3, GIMAP2, GIMAP5, GNAI2, GNLY, GPR15, GZMA, GZMB, GZMH, GZMK, HAVCR2, HMGB2, HPGDS, ICAM1, ICOS, IER3, IER5, IFITM2, IFITM3, IFNG, IGBP1, IKZF1, IKZF2, IL12RB1, IL12RB2, IL13, IL15, IL15RA, IL18, IL18R1, IL18RAP, IL1R2, IL2, IL22, IL23R, IL26, IL2RA, IL2RB, IL3, IL31, IL32, IL33R, IL4, IL4R, IL5, IL6, IL6R, IL7R, IL9, IL9R, IRF4, IRF8, ITGA4, ITGAE, ITGAM, ITGAX, ITGB2, ITGB7, ITK, JUN, JUNB, KDELR1, KIR2DL1, KLRB1, KLRC3, KLRC4, KLRF1, KLRK1, LAG3, LAIR2, LAMP1, LAMP3, LAP3, LAT, LCK, LEF1, LGALS1, LGALS3, LGALS9, LIF, LIPA, LRRC32, LTA, LTB, MCM2, MCM4, MME, MMP12, MYC, MYO18A, MZB1, NAMPT, NCOR2, NCR3, NIBAN3, NINJ2, NKG7, NT5E, OAS1, PCNA, PDCD1, PDIA4, PDIA6, PIK3AP1, PIK3IP1, PMCH, POU2AF1, PRF1, PSEN1, PTGDR2, PTPRC, PTTG2, PYCR1, QPCT, RGS1, RIPOR2, RORA, RORC, RPN2, RUNX3, S100A10, SELL, SELPLG, SEMA7A, SLAMF1, SLC25A37, SLC7A7, SPOCK2, STAT1, STAT3, STAT4, STAT5A, STAT6, TBX21, TCF7, TGFB1, TGFBI, TIGIT, TK1, TLR7, TLR9, TMEM97, TNF, TNFRSF18, TNFRSF1B, TNFRSF25, TNFRSF4, TNFRSF8, TNFRSF9, TNFSF10, TNFSF13, TNFSF13B, TNFSF14, TNFSF8, TRAT1, TRIB2, TSPAN32, TXK, TYMS, UBE2C, VEGFA, VNN2, VPREB3, VPS28, VSIR, XBP1, ZAP70, ZBED2, ZBTB16, ZNF683

Column: 41590_2025_2323_MOESM6_ESM.xlsx-Fig2D-Unnamed_10
Genes (302): ADA, ADGRE1, AIM2, ANXA5, APOBEC3G, ARL4C, ATF6B, AURKB, B3GAT1, BACH2, BAX, BCL11B, BCL2, BCL2A1, BCL6, BIN2, BIRC3, BLK, BTG1, BTLA, CASP3, CASP5, CBLB, CCL20, CCL22, CCL3, CCL4, CCL5, CCNB1, CCND2, CCR1, CCR10, CCR2, CCR4, CCR5, CCR7, CCR8, CD14, CD1A, CD1C, CD200, CD22, CD24, CD247, CD27, CD274, CD28, CD300A, CD33, CD37, CD38, CD3D, CD3E, CD3G, CD4, CD40, CD40LG, CD44, CD48, CD5, CD52, CD6, CD63, CD69, CD7, CD70, CD72, CD74, CD79B, CD80, CD8A, CD8B, CD9, CHI3L2, CLC, CLEC2D, CNOT2, CNTNAP3, CSF2, CST7, CTLA4, CTSD, CTSW, CX3CR1, CXCL10, CXCL11, CXCL16, CXCL2, CXCL5, CXCL8, CXCL9, CXCR3, CXCR4, CXCR6, DOCK8, DPP4, DUSP1, DUSP2, DUSP4, EBF1, EGR1, EGR3, ENTPD1, F5, FAS, FASLG, FBXO22, FCER1G, FCGR3A, FOSB, FOSL1, FOXO1, FOXO3, FOXP1, FOXP3, FTH1, FUT4, FYB1, FYN, GAB2, GAPDH, GATA3, GIMAP2, GIMAP5, GNAI2, GNLY, GZMA, GZMB, GZMH, GZMK, HAVCR2, HMGB2, ICAM1, ICOS, IER3, IFITM2, IFITM3, IFNG, IFNGR1, IGBP1, IKZF1, IKZF2, IL12A, IL12RB1, IL12RB2, IL13, IL15, IL15RA, IL17F, IL18, IL18R1, IL18RAP, IL1RN, IL2, IL21, IL22, IL23R, IL26, IL2RA, IL2RB, IL3, IL32, IL33R, IL3RA, IL4, IL4R, IL5, IL6, IL6R, IL7R, IL9, IL9R, IRF4, IRF8, ITGA2, ITGA4, ITGAE, ITGAM, ITGAX, ITGB2, ITGB7, ITK, JUN, JUNB, KDELR1, KIR2DL1, KLRB1, KLRC1, KLRC3, KLRC4, KLRF1, KLRG1, LAG3, LAIR2, LAMP1, LAMP3, LAP3, LAT, LAT2, LCK, LEF1, LGALS1, LGALS3, LGALS9, LIF, LIPA, LRRC32, LTA, LTB, LY86, LYN, MCM2, MCM4, MYC, MYO18A, MZB1, NAMPT, NCOR2, NCR3, NIBAN3, NINJ2, NKG7, NT5E, OAS1, PASK, PCNA, PDCD1, PDIA4, PDIA6, PIK3AP1, PIK3IP1, POU2AF1, PRF1, PSEN1, PTGDR2, PTPRC, PTTG2, PYCR1, QPCT, RGS1, RIPOR2, RNASE6, RORA, RORC, RPN2, RUNX3, S100A10, S100A9, SELL, SELPLG, SEMA7A, SLAMF1, SLC25A37, SNCA, SPOCK2, STAT1, STAT3, STAT4, STAT5A, STAT6, TBX21, TCF7, TGFB1, TGFB3, TGFBI, THBS1, TIGIT, TLR2, TLR7, TLR9, TMEM97, TNF, TNFRSF18, TNFRSF1B, TNFRSF25, TNFRSF4, TNFRSF8, TNFRSF9, TNFSF10, TNFSF13, TNFSF13B, TNFSF14, TNFSF8, TOP2A, TRAT1, TRIB2, TSPAN32, TXK, TYMS, UBE2C, VEGFA, VPREB3, VPS28, VSIG4, VSIR, XBP1, XCL1, YBX3, ZAP70, ZBED2, ZBTB16, ZNF683

Column: 41590_2025_2323_MOESM6_ESM.xlsx-Fig2E-Unnamed_1
Genes (253): ADA, AIM2, ANXA5, APOBEC3G, APOE, ARL4C, ATF6B, B3GAT1, BACH2, BAX, BCL11B, BCL2, BCL2A1, BCL6, BIN2, BIRC3, BTG1, BTLA, CASP3, CASP5, CCL2, CCL20, CCL22, CCL5, CCND2, CCR1, CCR10, CCR2, CCR4, CCR5, CCR7, CCR8, CD200, CD22, CD247, CD27, CD274, CD28, CD300A, CD33, CD37, CD3D, CD3E, CD3G, CD4, CD40, CD40LG, CD44, CD48, CD5, CD52, CD6, CD63, CD69, CD7, CD70, CD74, CD79B, CD80, CD9, CLC, CLEC2D, CNOT2, CSF2, CST7, CTLA4, CTSD, CTSW, CXCL10, CXCL2, CXCR3, CXCR4, CXCR6, DOCK8, DPP4, DUSP1, DUSP2, DUSP4, EGR1, EGR3, ENTPD1, F5, FCGR3A, FOSB, FOSL1, FOXO1, FOXO3, FOXP1, FOXP3, FTH1, FUT4, FYB1, FYN, GAB2, GAPDH, GATA3, GIMAP2, GIMAP5, GNAI2, GNLY, GPR15, GZMA, GZMB, GZMH, HAVCR2, HMGB2, ICAM1, ICOS, IER3, IER5, IFITM2, IFITM3, IFNG, IGBP1, IKZF1, IKZF2, IL12RB1, IL12RB2, IL13, IL15RA, IL18, IL18R1, IL18RAP, IL1R2, IL2, IL22, IL23R, IL26, IL2RA, IL2RB, IL3, IL32, IL33R, IL4, IL4R, IL5, IL6, IL6R, IL7R, IL9, IL9R, IRF4, IRF8, ITGA4, ITGAE, ITGAM, ITGAX, ITGB2, ITGB7, ITK, JUN, JUNB, KDELR1, KIR2DL1, KLRB1, KLRK1, LAG3, LAIR2, LAMP1, LAMP3, LAP3, LAT, LCK, LEF1, LGALS1, LGALS3, LGALS9, LIF, LIPA, LRRC32, LTA, LTB, MCM2, MCM4, MME, MYC, MYO18A, MZB1, NAMPT, NCOR2, NCR3, NIBAN3, NINJ2, NKG7, NT5E, OAS1, PCNA, PDCD1, PDIA4, PDIA6, PIK3AP1, PIK3IP1, PMCH, POU2AF1, PRF1, PSEN1, PTGDR2, PTPRC, PTTG2, PYCR1, QPCT, RGS1, RIPOR2, RORA, RORC, RPN2, RUNX3, S100A10, SELL, SELPLG, SEMA7A, SLAMF1, SLC25A37, SPOCK2, STAT1, STAT3, STAT4, STAT5A, STAT6, TBX21, TCF7, TGFB1, TGFB3, TGFBI, TIGIT, TK1, TLR9, TMEM97, TNF, TNFRSF18, TNFRSF1B, TNFRSF25, TNFRSF4, TNFRSF8, TNFRSF9, TNFSF10, TNFSF14, TNFSF8, TRAT1, TRIB2, TSPAN32, TXK, TYMS, UBE2C, VEGFA, VPS28, VSIR, XBP1, XCL1, ZAP70, ZBED2, ZBTB16, ZNF683

Column: 41590_2025_2323_MOESM6_ESM.xlsx-Fig2E-Unnamed_10
Genes (272): ADGRE1, AIM2, ANXA5, APOBEC3G, ARL4C, ATF6B, AURKB, B3GAT1, BACH2, BAX, BCL11B, BCL2, BCL2A1, BCL6, BIN2, BIRC3, BLK, BTG1, BTLA, CASP3, CASP5, CBLB, CCL20, CCL3, CCL4, CCL5, CCNB1, CCND2, CCR1, CCR10, CCR2, CCR3, CCR4, CCR5, CCR7, CCR8, CD1A, CD1C, CD24, CD247, CD27, CD274, CD28, CD300A, CD33, CD37, CD38, CD3D, CD3E, CD3G, CD4, CD40, CD40LG, CD44, CD48, CD5, CD52, CD6, CD63, CD69, CD7, CD70, CD72, CD74, CD79B, CD9, CHI3L2, CLEC2D, CMTM2, CSF2, CST7, CTLA4, CTSD, CTSW, CX3CR1, CXCL10, CXCL11, CXCL16, CXCL2, CXCL5, CXCL8, CXCR3, CXCR4, CXCR6, DOCK8, DPP4, DUSP1, DUSP2, DUSP4, EBF1, EGR1, EGR3, F5, FAS, FASLG, FCER1G, FCGR3A, FN1, FOSB, FOSL1, FOXO1, FOXO3, FOXP3, FTH1, FYN, GAB2, GAPDH, GATA3, GIMAP2, GIMAP5, GNAI2, GNLY, GPR15, GZMA, GZMB, GZMK, HAVCR2, HMGB2, ICAM1, ICOS, IER3, IFITM2, IFITM3, IFNG, IFNGR1, IGBP1, IKZF1, IKZF2, IL12RB1, IL12RB2, IL13, IL15, IL15RA, IL18, IL18R1, IL18RAP, IL1RN, IL21, IL22, IL23R, IL26, IL2RA, IL2RB, IL3, IL32, IL33R, IL3RA, IL4, IL4R, IL5, IL6, IL6R, IL7R, IL9R, IRF4, IRF8, ITGA4, ITGAE, ITGAM, ITGAX, ITGB2, ITGB7, ITK, JUN, JUNB, KDELR1, KIR2DL1, KLRB1, KLRC1, KLRC3, KLRF1, KLRK1, LAG3, LAIR2, LAMP1, LAMP3, LAP3, LAT, LAT2, LCK, LEF1, LGALS1, LGALS3, LGALS9, LIF, LIPA, LRRC32, LTA, LTB, LY86, LYN, MCM2, MCM4, MYC, MYO18A, MZB1, NAMPT, NCOR2, NCR3, NIBAN3, NINJ2, NKG7, NT5E, OAS1, PASK, PCNA, PDCD1, PDIA4, PDIA6, PIK3AP1, PIK3IP1, PMCH, POU2AF1, PRF1, PTGDR2, PTPRC, PTTG2, PYCR1, QPCT, RGS1, RNASE6, RORA, RORC, RPN2, RUNX3, S100A10, S100A9, SELL, SELPLG, SEMA7A, SLAMF1, SLC25A37, SNCA, SPOCK2, STAT1, STAT3, STAT4, STAT5A, STAT6, TBX21, TGFB1, TGFB3, TGFBI, TIGIT, TLR9, TMEM97, TNF, TNFRSF13C, TNFRSF1B, TNFRSF25, TNFRSF4, TNFRSF8, TNFSF10, TNFSF13B, TNFSF14, TNFSF8, TOP2A, TRAT1, TRIB2, TSPAN32, TXK, TYMS, UBE2C, VEGFA, VPREB3, VPS28, VSIG4, VSIR, XBP1, XCL1, ZBTB16, ZNF683

Column: 41590_2025_2323_MOESM8_ESM.xlsx-Fig4C-DEGs_between_SU_and_DS_participants_at_baseline_in_pr_Teff_memory_cells; 41590_2025_2323_MOESM16_ESM.xlsx-ED_Fig6B-gene
Genes (265): ADA, ADGRE1, AIM2, ANXA5, APOBEC3G, ARL4C, ATF6B, B3GAT1, BACH2, BAX, BCL11B, BCL2, BCL2A1, BCL6, BIN2, BIRC3, BLK, BTG1, BTLA, CASP3, CASP5, CBLB, CCL20, CCL3, CCL4, CCL5, CCNB1, CCND2, CCR1, CCR2, CCR4, CCR5, CCR7, CCR8, CD14, CD1C, CD200, CD247, CD27, CD274, CD28, CD300A, CD33, CD37, CD38, CD3D, CD3E, CD3G, CD4, CD40, CD40LG, CD44, CD48, CD5, CD52, CD6, CD63, CD69, CD7, CD70, CD72, CD74, CD79B, CD80, CD9, CHI3L2, CLEC2D, CNOT2, CSF2, CST7, CTLA4, CTSD, CTSW, CX3CR1, CXCL10, CXCL16, CXCL5, CXCL9, CXCR3, CXCR4, CXCR6, DOCK8, DPP4, DUSP1, DUSP2, DUSP4, EGR1, EGR3, ENTPD1, F5, FAS, FASLG, FBXO22, FCER1G, FCGR3A, FOSB, FOSL1, FOXO1, FOXO3, FOXP1, FOXP3, FTH1, FUT4, FYB1, FYN, GAB2, GAPDH, GATA3, GIMAP2, GIMAP5, GNAI2, GNLY, GZMA, GZMB, GZMH, GZMK, HAVCR2, HMGB2, ICAM1, ICOS, IER3, IFITM2, IFITM3, IFNG, IFNGR1, IGBP1, IKZF1, IKZF2, IL12RB1, IL12RB2, IL13, IL15, IL15RA, IL18, IL18R1, IL18RAP, IL1R2, IL1RN, IL2, IL21, IL22, IL23R, IL26, IL2RA, IL2RB, IL3, IL32, IL3RA, IL4, IL4R, IL5, IL6R, IL7R, IRF4, IRF8, ITGA4, ITGAE, ITGAM, ITGB2, ITGB7, ITK, JUN, JUNB, KDELR1, KIR2DL1, KLRB1, KLRC3, KLRG1, KLRK1, LAG3, LAIR2, LAMP1, LAMP3, LAP3, LAT, LAT2, LCK, LEF1, LGALS1, LGALS3, LGALS9, LIF, LIPA, LRRC32, LTA, LTB, MCM2, MCM4, MYC, MYO18A, MZB1, NAMPT, NCOR2, NCR3, NIBAN3, NINJ2, NKG7, NT5E, OAS1, PCNA, PDCD1, PDIA4, PDIA6, PIK3AP1, PIK3IP1, POU2AF1, PRF1, PSEN1, PTPRC, PTTG2, PYCR1, QPCT, RGS1, RIPOR2, RORA, RORC, RPN2, RUNX3, S100A10, S100A9, SELL, SELPLG, SLAMF1, SPOCK2, STAT1, STAT3, STAT4, STAT5A, STAT6, TBX21, TCF7, TGFB1, TGFBI, TIGIT, TK1, TLR2, TLR9, TMEM97, TNF, TNFRSF1B, TNFRSF25, TNFRSF4, TNFRSF8, TNFRSF9, TNFSF10, TNFSF13, TNFSF13B, TNFSF14, TNFSF8, TRAT1, TRIB2, TSPAN32, TXK, TYMS, UBE2C, VEGFA, VPS28, VSIR, XBP1, XCL1, YBX3, ZAP70, ZBED2, ZBTB16, ZNF683

Column: 41590_2025_2323_MOESM8_ESM.xlsx-Fig4D-DEGs_between_SU_and_DS_participants_at_week_104_in_pr_Teff_memory_cells
Genes (285): ADA, ADGRE1, AIM2, ANXA5, APOBEC3G, ARL4C, ATF6B, B3GAT1, BACH2, BAX, BCL11B, BCL2, BCL2A1, BCL6, BIN2, BIRC3, BLK, BTG1, BTLA, CASP3, CASP5, CBLB, CCL2, CCL20, CCL3, CCL4, CCL5, CCNB1, CCND2, CCR1, CCR10, CCR2, CCR4, CCR5, CCR7, CCR8, CD14, CD1C, CD200, CD22, CD247, CD27, CD274, CD28, CD300A, CD33, CD37, CD38, CD3D, CD3E, CD3G, CD4, CD40, CD40LG, CD44, CD48, CD5, CD52, CD6, CD63, CD69, CD7, CD70, CD72, CD74, CD79A, CD79B, CD80, CD8A, CD9, CHI3L2, CLEC2D, CNOT2, CSF2, CST7, CTLA4, CTSD, CTSW, CX3CR1, CXCL10, CXCL16, CXCL2, CXCL3, CXCL5, CXCL9, CXCR3, CXCR4, CXCR5, CXCR6, DOCK8, DPP4, DUSP1, DUSP2, DUSP4, EGR1, EGR3, ENTPD1, F5, FAS, FASLG, FBXO22, FCER1G, FCGR3A, FOSB, FOSL1, FOXO1, FOXO3, FOXP1, FOXP3, FTH1, FUT4, FYB1, FYN, GAB2, GAPDH, GATA3, GIMAP2, GIMAP5, GNAI2, GNLY, GZMA, GZMB, GZMH, GZMK, HAVCR2, HMGB2, ICAM1, ICOS, IER3, IER5, IFITM2, IFITM3, IFNG, IFNGR1, IGBP1, IKZF1, IKZF2, IL12RB1, IL12RB2, IL13, IL15, IL15RA, IL17F, IL18, IL18R1, IL18RAP, IL1R2, IL1RN, IL2, IL21, IL22, IL23R, IL26, IL2RA, IL2RB, IL3, IL32, IL33R, IL3RA, IL4, IL4R, IL5, IL6R, IL7R, IRF4, IRF8, ITGA4, ITGAE, ITGAM, ITGB2, ITGB7, ITK, JUN, JUNB, KDELR1, KIR2DL1, KLRB1, KLRC3, KLRG1, KLRK1, LAG3, LAIR2, LAMP1, LAMP3, LAP3, LAT, LAT2, LCK, LEF1, LGALS1, LGALS3, LGALS9, LIF, LIPA, LRRC32, LTA, LTB, MCM2, MCM4, MYC, MYO18A, MZB1, NAMPT, NCOR2, NCR3, NIBAN3, NINJ2, NKG7, NT5E, OAS1, PASK, PCNA, PDCD1, PDIA4, PDIA6, PIK3AP1, PIK3IP1, PMCH, POU2AF1, PRF1, PSEN1, PTPRC, PTTG2, PYCR1, QPCT, RGS1, RIPOR2, RORA, RORC, RPN2, RUNX3, S100A10, S100A9, SELL, SELPLG, SLAMF1, SLC25A37, SPOCK2, STAT1, STAT3, STAT4, STAT5A, STAT6, TBX21, TCF7, TCL1A, TGFB1, TGFBI, TIGIT, TK1, TLR2, TLR7, TLR9, TMEM97, TNF, TNFRSF18, TNFRSF1B, TNFRSF25, TNFRSF4, TNFRSF8, TNFRSF9, TNFSF10, TNFSF13, TNFSF13B, TNFSF14, TNFSF8, TOP2A, TRAT1, TRIB2, TSPAN32, TXK, TYMS, UBE2C, VEGFA, VPREB3, VPS28, VSIG4, VSIR, XBP1, XCL1, YBX3, ZAP70, ZBED2, ZBTB16, ZNF683

Column: 41590_2025_2323_MOESM8_ESM.xlsx-Fig4E-DEGs_between_SU_and_DS_participants_at_week_117_in_pr_Teff_memory_cells
Genes (296): ADA, ADGRE1, AIM2, ANXA5, APOBEC3G, ARL4C, ATF6B, B3GAT1, BACH2, BAX, BCL11B, BCL2, BCL2A1, BCL6, BIN2, BIRC3, BLK, BTG1, BTLA, CASP3, CASP5, CBLB, CCL1, CCL2, CCL20, CCL3, CCL4, CCL5, CCNB1, CCND2, CCR1, CCR10, CCR2, CCR3, CCR4, CCR5, CCR7, CCR8, CD14, CD1C, CD200, CD22, CD24, CD247, CD27, CD274, CD28, CD300A, CD33, CD37, CD38, CD3D, CD3E, CD3G, CD4, CD40, CD40LG, CD44, CD48, CD5, CD52, CD6, CD63, CD69, CD7, CD70, CD72, CD74, CD79A, CD79B, CD80, CD86, CD8A, CD9, CHI3L2, CLEC2D, CNOT2, CSF2, CST7, CTLA4, CTSD, CTSW, CX3CR1, CXCL10, CXCL11, CXCL16, CXCL2, CXCL3, CXCL5, CXCL9, CXCR3, CXCR4, CXCR5, CXCR6, DOCK8, DPP4, DUSP1, DUSP2, DUSP4, EBF1, EGR1, EGR3, ENTPD1, F5, FAS, FASLG, FBXO22, FCER1G, FCGR3A, FN1, FOSB, FOSL1, FOXO1, FOXO3, FOXP1, FOXP3, FTH1, FUT4, FYB1, FYN, GAB2, GAPDH, GATA3, GIMAP2, GIMAP5, GNAI2, GNLY, GZMA, GZMB, GZMH, GZMK, HAVCR2, HMGB2, ICAM1, ICOS, IER3, IER5, IFITM2, IFITM3, IFNG, IFNGR1, IGBP1, IKZF1, IKZF2, IL12A, IL12RB1, IL12RB2, IL13, IL15, IL15RA, IL17F, IL18, IL18R1, IL18RAP, IL1R2, IL1RN, IL2, IL21, IL22, IL23R, IL2RA, IL2RB, IL3, IL32, IL33R, IL3RA, IL4, IL4R, IL5, IL6, IL6R, IL7R, IRF4, IRF8, ITGA4, ITGAE, ITGAM, ITGB2, ITGB7, ITK, JUN, JUNB, KDELR1, KIR2DL1, KLRB1, KLRC3, KLRF1, KLRG1, KLRK1, LAG3, LAIR2, LAMP1, LAMP3, LAP3, LAT, LAT2, LCK, LEF1, LGALS1, LGALS3, LGALS9, LIF, LIPA, LRRC32, LTA, LTB, LYN, MCM2, MCM4, MMP9, MYC, MYO18A, MZB1, NAMPT, NCOR2, NCR3, NIBAN3, NINJ2, NKG7, NT5E, OAS1, PASK, PCNA, PDCD1, PDIA4, PDIA6, PIK3AP1, PIK3IP1, PMCH, POU2AF1, PRF1, PSEN1, PTPRC, PTTG2, PYCR1, QPCT, RGS1, RIPOR2, RORA, RORC, RPN2, RUNX3, S100A10, S100A9, SELL, SELPLG, SEMA7A, SLAMF1, SPOCK2, STAT1, STAT3, STAT4, STAT5A, STAT6, TBX21, TCF7, TCL1A, TGFB1, TGFB3, TGFBI, TIGIT, TK1, TLR2, TLR7, TLR9, TMEM97, TNF, TNFRSF18, TNFRSF1B, TNFRSF25, TNFRSF4, TNFRSF8, TNFRSF9, TNFSF10, TNFSF13, TNFSF13B, TNFSF14, TNFSF8, TOP2A, TRAT1, TRIB2, TSPAN32, TXK, TYMS, UBE2C, VEGFA, VPREB3, VPS28, VSIG4, VSIR, XBP1, XCL1, ZAP70, ZBED2, ZBTB16, ZNF683

Column: 41590_2025_2323_MOESM11_ESM.xlsx-Fig7A-Fig7A_left
Genes (283): ADA, ADGRE1, AIM2, ANXA5, APOBEC3G, ARL4C, ATF6B, AURKB, B3GAT1, BACH2, BAX, BCL11B, BCL2, BCL2A1, BCL6, BIN2, BIRC3, BLK, BTG1, BTLA, CASP3, CASP5, CBLB, CCL17, CCL2, CCL20, CCL4, CCL5, CCNB1, CCND2, CCR1, CCR10, CCR2, CCR4, CCR5, CCR7, CCR8, CCR9, CD14, CD200, CD24, CD244, CD247, CD27, CD274, CD28, CD300A, CD33, CD37, CD3D, CD3E, CD3G, CD4, CD40, CD40LG, CD44, CD48, CD5, CD52, CD6, CD63, CD69, CD7, CD70, CD72, CD74, CD79A, CD79B, CD80, CD8A, CD9, CHI3L2, CLC, CLEC10A, CLEC2D, CMTM2, CNOT2, CSF2, CST7, CTLA4, CTSD, CTSW, CX3CR1, CXCL10, CXCL13, CXCL3, CXCL5, CXCL9, CXCR1, CXCR3, CXCR4, CXCR5, CXCR6, DOCK8, DPP4, DUSP1, DUSP2, DUSP4, EBF1, EGR1, EGR3, ENTPD1, EPX, F5, FAS, FASLG, FBXO22, FCER1G, FOSB, FOSL1, FOXO1, FOXO3, FOXP1, FOXP3, FTH1, FUT4, FYB1, FYN, GAB2, GAPDH, GATA3, GIMAP2, GIMAP5, GNAI2, GNLY, GZMA, GZMB, GZMH, GZMK, HAVCR2, HMGB2, ICAM1, ICOS, IER3, IER5, IFITM2, IFITM3, IFNG, IFNGR1, IGBP1, IKZF1, IKZF2, IL12RB1, IL12RB2, IL13, IL15, IL15RA, IL18, IL18R1, IL18RAP, IL1B, IL1R2, IL1RN, IL2, IL22, IL23R, IL2RA, IL2RB, IL3, IL31, IL32, IL33R, IL3RA, IL4, IL4R, IL6, IL6R, IL7R, IRF4, IRF8, ITGA4, ITGAE, ITGAM, ITGAX, ITGB2, ITGB7, ITK, JUN, JUNB, KDELR1, KIR2DL1, KLRB1, KLRC3, KLRG1, KLRK1, LAG3, LAIR2, LAMP1, LAMP3, LAP3, LAT, LAT2, LCK, LEF1, LGALS1, LGALS3, LGALS9, LIF, LIPA, LRRC32, LTA, LTB, MCM2, MCM4, MYC, MYO18A, MZB1, NAMPT, NCAM1, NCOR2, NCR3, NIBAN3, NINJ2, NKG7, NT5E, OAS1, PASK, PCNA, PDIA4, PDIA6, PIK3AP1, PIK3IP1, POU2AF1, PRF1, PSEN1, PTPRC, PTTG2, PYCR1, QPCT, RGS1, RIPOR2, RORA, RORC, RPN2, RUNX3, S100A10, SELL, SELPLG, SEMA7A, SLAMF1, SPOCK2, STAT1, STAT3, STAT4, STAT5A, STAT6, TBX21, TCF7, TGFB1, THBS1, TIGIT, TLR2, TLR7, TMEM97, TNF, TNFRSF18, TNFRSF1B, TNFRSF25, TNFRSF4, TNFRSF8, TNFRSF9, TNFSF10, TNFSF13, TNFSF13B, TNFSF14, TNFSF8, TOP2A, TRAT1, TRIB2, TSPAN32, TXK, TYMS, VEGFA, VPREB3, VPS28, VSIG4, VSIR, XBP1, XCL1, YBX3, ZAP70, ZBED2, ZNF683
